Paper: PMC4128326
Gene lists read by software from the paper's tables and supplementary files (Rummagene). Names were converted to human gene symbols, whatever the organism studied; row order is not kept.

Column: v1.xml-Table_1-ALDH_enzyme
Genes (9): ALDH18A1, ALDH1A1, ALDH1A2, ALDH1L1, ALDH2, ALDH3A1, ALDH4A1, ALDH5A1, ALDH7A1
